Source: Rummagene, which extracts columns of genes from supplementary tables. Genes are given as human symbols even where the study used another organism, and not in the table's order.

Genes (19): SACK1B, SLCO3A1, KHDRBS2, STAG2, OPRK1, ARHGAP26, ARL5B, CIMIP1, USP20, TM9SF2, IRAK1, GATA5, GADL1, ADCY2, GRM4, PCDH17, IDE, SLITRK5, ADGRF4
Column: ajas-30-8-1066.nxml--Nearest_genes
Caption: the body dimension traits and 79 tag SNPs for body weight in this study (**Table 2**)  Description of SNPs significantly associated with the 210 d body dimension and body weight traitsENSSSCG00000022534ARL5BENSSSCG00000023343U6ENSSSCG00000018139KHDRBS2ARHGAP26FAM83BGATA5STAG2USP20ENSSSCG00000006251ENSSSCG00000000854ENSSSCG00000001493TM9SF2ENSSSCG00000017550IDEADCY2IRAK1ADGRF4KORGRM4ENSSSCG00000027422ENSSSCG00000029321SLITRK5ENSSSCG00000029992SLCO3A1PCDH17GADL1ENSSSCG00000007681ENSSSCG00000002175C20orf85

Paper: PMC5494478
